Source: Rummagene, which extracts columns of genes from supplementary tables. Genes are given as human symbols even where the study used another organism, and not in the table's order.

Genes (106): CAMK1, CEP126, CLOCK, CREBBP, CTNNA1, CTNNB1, DAB1, EID1, EP300, FYRD1, GRIN1, GRIN2B, HAP1, HIF1A, HIP1R, HSPA1B, HTT, HUWE1, IFT57, IRS1, ITPR1, KCNMA1, KHDRBS1, KIF21B, KLC1, KLC2, MAGED1, MAPK3, MCF2, MCM2, MCM6, MDM2, MECOM, MED22, MED28, MED30, MLF1, MSX1, MSX2, MYB, NDN, NEFL, NFX1, NIN, NME1, NSMCE3, NTRK1, NTRK2, NTRK3, NUCB1, OTUB1, PARP1, PCDH18, PER2, PEX19, PIAS4, PJA1, PJA2, POGZ, PPP1R14B, PRKCE, PTPN1, PTPRF, RB1, RCBTB2, RELA, RHOA, RNF2, ROR2, RPL28, RPS27A, RTN4R, RUFY2, SAP25, SIRT1, SMARCA4, SMARCC1, SMARCD1, SOBP, SP1, SPARCL1, SREBF2, STAT3, STRN4, SUMO1, TBC1D9, TDP2, THOC5, TP53, TRAF1, TRAF2, TRAF3, TRAF4, TRAF5, TRAF6, TTC4, TUBA1A, TYW1, UQCRC1, VRK1, WWTR1, XIAP, YAP1, YWHAB, ZHX1, ZNF33B
Column: pone.0033786.s004.xls-TableI-Source
Caption: network with 205 proteins and 346 interactions, hereby termed the necdin network (Figure 2, **Table S2**)  The necdin network. (XLS)  Click here for additional data file

Genes (136): ACACA, ANGPTL2, APLP1, APP, ARNT, ARNT2, ATM, BARD1, BBS4, BDNF, BEX3, BMAL1, BTK, CABLES1, CABP1, CACYBP, CALM1, CAMK1, CASP8, CCM2, CCR2, CCT3, CDH2, CDH4, CDH5, CHD3, CHEK2, CHMP4B, CHMP5, CLOCK, COPB2, CPSF6, CREB1, CREBBP, CTBP2, CTNNA1, CTNNB1, CYC1, DAB1, DAZAP2, DCBLD2, DCTN1, DDX3X, DLX4, DLX5, DNER, DST, E2F1, E2F4, EID1, ELAVL1, EP300, EWSR1, FEZ1, FUS, GOT1, GRIA2, GRIN1, GRIN2B, H1-5, HAP1, HCFC1, HIF1A, HIP1R, HNRNPA1, HNRNPF, HNRNPH1, HNRNPM, HNRNPU, HSP90AA1, HSPA1B, HUWE1, IFFO1, IFFO2, IFT57, IRAK1, ITGB5, KAT2B, KCNMA1, KHDRBS1, KIDINS220, KIF21B, KLC1, KLC2, KSR1, LAMB1, LINGO1, MAG, MAGEA6, MAGED1, MAGEH1, MAPK1, MAPK11, MAPK3, MAPKAPK5, MCF2, MCM10, MCM2, MDM2, MED22, MED28, MED30, MIER2, MPND, MSX1, MSX2, NCAPH, NDN, NEFL, NGF, NKX2-1, NSMCE3, NTF4, NTRK2, NTRK3, NUCB1, PARP1, PER2, PQBP1, PRKCE, PTPN1, PTPRF, RB1, RNF2, RPS27A, RTN4R, SAP25, SMARCA4, SMARCC1, TBX5, TP53, TRAF2, TUBA1A, UQCRC1, WWTR1, YBX1
Column: pone.0033786.s004.xls-TableI-Target
Caption: network with 205 proteins and 346 interactions, hereby termed the necdin network (Figure 2, **Table S2**)  The necdin network. (XLS)  Click here for additional data file

Paper: PMC3307762
